Paper: PMC12186425 (part 2 of 2)
Gene lists read by software from the paper's tables and supplementary files (Rummagene). Names were converted to human gene symbols, whatever the organism studied; row order is not kept.

Column: 13045_2025_1716_MOESM22_ESM.xlsx-DEGs_of_myeloid_cells-gene
Genes (499): SMCHD1, CHMP1B, LMNA, SINHCAF, JUN, MT1X, CCL18, CXCL10, HLA-DQA2, IER3, FCGBP, THBD, HTRA1, VAMP5, CCND1, PKIB, PLD3, EPSTI1, HCAR3, MARCO, RSAD2, CTSC, MAP1A, WDFY4, FCGR3A, TNFAIP6, RPS23, IFI16, HLA-DQA1, RPL37, S100A11, FCER1A, IFIT2, RPS6, S100A10, RGS10, TNFSF10, STAB1, RNF213, IFI27, LIMD2, PKM, RPL10A, PRDX1, LAMP3, LAP3, SELENOP, JAML, CLDN1, SLAMF7, REL, RPS27L, BCL11A, BATF3, NPC2, PPA1, NME1, SELENOS, GBP4, CSTA, PTPN1, EGR2, RGS1, S100A9, LRPAP1, ITM2B, CSTB, BIN1, F13A1, IL1RN, CD69, MARCKSL1, MEF2A, CCL19, FGL2, NET1, TPI1, DUSP5, PLA2G7, VSIG4, ASAH1, AXL, FBP1, TCL1A, RAB9A, OAS2, CCL3, CXCL2, TNF, SERPINA1, MS4A4A, SERPINF1, BIRC3, RIPOR2, CD68, SDC2, EHD1, FABP5, CCDC186, KDM6B, PGAM1, THBS1, PDK4, CDA, S100A4, SLC15A4, RPS7, MS4A7, SGK1, RPS27, SAMD9L, IFITM1, NCF2, ASB2, GABARAPL2, GCHFR, SLC25A37, AKR1B1, NR4A1, IFI44, GPR157, METTL9, EBI3, KLF6, MMP19, SPRED1, TPM2, TAP1, MGST3, CX3CR1, IFITM2, ADM, IRF4, B3GNT5, FSCN1, RPS29, EPB41L2, GSTO1, PLD4, CCL3L3, CD300E, ACP5, EIF2AK2, SHTN1, BRI3, ID2, GPR183, FCHSD2, INSIG1, RUNX1, GADD45B, ADAMDEC1, HLA-DMB, PTX3, SEMA6B, CFP, RPS2, FGR, DUSP6, FPR1, LY6E, GAPDH, SMPD3, CPNE3, HERPUD1, SPIB, YWHAH, RFTN1, SYNGR2, BHLHE41, CD83, EVI2B, SOCS1, TAMALIN, CLEC4E, CSF3R, A2M, RPS18, RPL27A, NFKBIZ, BST2, S100A6, IFI6, APP, ETS2, C12orf75, HLA-DRA, ACTG1, IFIT3, ANGPTL4, PHLDA2, RGCC, HLA-DPA1, PTPRS, BTG1, GSTP1, CLIC3, CLEC4C, CD74, PNRC1, BCL2A1, LSP1, SERPINB2, TRIM22, ATP6V1F, ACSL1, HLA-DPB1, CTSB, CD52, TSPAN13, PTGS2, LIPA, CCL22, LAD1, GADD45G, PHLDA1, TBC1D4, RPL5, OAS3, SAMD9, CXCR3, SLC4A7, CXCR4, LGALS1, CD40, DAPP1, PTGDS, FOLR2, BCL2, GPNMB, REPIN1, RPS19, G0S2, SUB1, CALR, TSPAN33, IL3RA, IFIT1, LTC4S, CD44, NUPR1, FUCA1, SOD2, HSPA1B, CCNL1, RPS5, MEF2C, GSN, LTA4H, RNASE1, SLC40A1, C2, STXBP2, RPL23A, CCL2, RPL4, DNAJB1, GCA, TIMP1, NR4A3, SERPINB1, IL1B, NAMPT, RPL7A, NFKBIA, SLCO2B1, CD59, CST6, LPAR6, APOBEC3A, DERL3, TCF4, DUSP2, HMOX1, MAP3K8, CCDC50, TACSTD2, SLC16A10, ADAM8, RPS3A, XCR1, GLUL, EEF1A1, RUNX3, PIM3, MCEMP1, KCNK6, P2RY13, GIMAP4, MX1, MZT2A, RBP7, CD55, RGS16, HSPB1, NR4A2, ALDH1A1, CTSD, VNN2, C1QC, IDO1, MZB1, MYL6, ENO1, S100B, CXCL8, HES1, CTSL, RASSF4, S100A8, RPSA, TMEM176B, HLA-DRB1, PPP1R14B, NUB1, LAMP1, ANXA2, IER2, RPL14, IL1A, IFITM3, STAT1, NAP1L1, PARP9, NUCKS1, MT1E, RAB13, MGAT4A, MS4A6A, CCR7, PLIN2, EREG, LGMN, SCT, TGM2, USP53, CXCL9, PSAP, CD9, HERC5, GPR34, JCHAIN, STK4, NCF1, LRG1, TXN, TREM2, CLEC10A, TNFAIP3, GBP5, CALHM6, OTUD1, RPS11, RASD1, VEGFA, MAF, SLC2A3, ITM2C, MSR1, ZFP36L2, CTSZ, CADM1, SLC11A1, CPVL, FNBP1, TYMP, C3, IRF8, EGR3, MNDA, CD163, GBP1, CRIP1, ABL2, ELOB, ATP2B1, FTH1, LILRA5, SDS, LDHA, CLEC12A, APOC1, SCD, POGLUT1, DAB2, CST7, MIF, C1QB, SLC1A3, CAPG, CD81, NMRK1, PLAC8, IL32, PGK1, IL7R, LILRB5, SOX4, GZMB, DDIT4, SEC61B, SERPING1, LGALS2, HLA-DQB1, RPS3, CSF1R, CXCL3, CLNK, C1orf54, IFI44L, HLA-DOB, IL4I1, APOE, CXCL1, C1QA, VMO1, FCAR, PLTP, ALDOA, RPL18A, CSF2RA, RPS4X, CST3, FTL, IFIH1, SH3BGRL3, SPCS1, CD1E, IRF7, SELL, VCAN, CD63, IL18, KIF2A, AQP9, TKT, CLEC5A, MGLL, UGCG, RPL3, ISG15, YBX1, GADD45A, XAF1, ALOX5AP, PCOLCE2, PSMB9, CXCL5, FN1, CCL20, ADAM28, DNASE1L3, CYB561A3, LILRA4, OLFML3, PARP14, NFKB1, OLR1, HLA-DMA, IRS2, EEF1B2, LGALS3BP, CLEC9A, CREG1, SSB, CD1C, RPL26, PSME2, LDLRAD4, CCL4L2, COXFA4L3, MMP9, TUBA1B, RHOF, FCN1, SPP1, NLRP3, PPIF, EGR1, PLAUR, AP2S1, SLC20A1, CYP27A1, ANPEP, CCL4, SDC3, PPM1K, RETN, LTB, OGFRL1, LGALS3, TIMM8B, TUBA1C, S100A12, AREG, ARL5A, FOS, SNX3, OAS1

Column: 13045_2025_1716_MOESM22_ESM.xlsx-DEGs_of_lymph_cells-gene
Genes (316): PDCD1, TUBB4B, GSTP1, TNF, ISG20, IGFBP2, SYNGR1, CCL5, OAS2, SIRPG, GZMA, STAM, CLIC3, RGS1, FOSB, CD74, PARP9, CARD16, EMP3, ICOS, STAT1, IL7R, CKLF, CD27, CCL20, CCL3, IFI16, FAM3C, PIM2, FCGR3A, CTSW, C12orf75, CMC1, GNLY, CAPG, IFIT2, CD40LG, PHACTR2, GZMH, SEPTIN6, EPSTI1, IFIT3, RNF19A, CD7, ANXA5, PNPT1, LAPTM5, KLRG1, BATF, IL2RA, SOD1, TRIM22, GADD45B, MT1X, IFI6, ZNF683, SPON2, CD8B, STAT2, ITGB2, TSHZ2, LYAR, PARP14, HAVCR2, S1PR5, RGS2, NR4A2, SESN3, TMIGD2, CREM, METRNL, ADAR, ITGA1, HLA-DMA, FKBP1A, PTMS, HERC5, CEBPD, APOL6, UPP1, DDX60L, LAT2, CST7, CD2, SLAMF1, SAMD9L, HOPX, METTL8, ARID5B, SIT1, XBP1, DGKA, CTLA4, SFXN1, IER5, RPLP1, TNFRSF9, PRF1, SNAP47, RSAD2, PBXIP1, CXCR4, ADGRG1, MYADM, S100A4, CXCL13, SH3BGRL3, OAS3, CD3G, LTB, GBP4, ISG15, CD247, APOBEC3G, IFNG, CACYBP, AHI1, MX1, DUSP16, CCL3L3, RPLP0, SAMD9, BTG3, SP100, CD52, MATK, KLRB1, TNFAIP3, TNFRSF18, KIR2DL4, XCL1, JUNB, GPR183, USP18, PLAC8, HLA-DRB1, IKZF2, BTG2, MCTP2, RAB27A, IRF7, GADD45A, SRGAP3, JUN, SH2D1B, ICA1, RNF213, MX2, PKM, TNFRSF25, CD69, GZMB, DDX60, KLRD1, S100A6, TXNIP, FKBP11, IER2, ARL4C, MYBL1, IL32, CTSD, LITAF, AQP3, ANXA1, TYROBP, TMEM123, NCR3, SELL, TPM4, PMAIP1, DSTN, NKG7, FOS, ZEB2, KLRC1, TYMP, RBPJ, TNFAIP8, DUSP4, GPR65, ALOX5AP, IFI44L, CXCR6, FKBP5, ACTB, LST1, SAT1, IFI35, FTH1, ID2, TNFRSF4, NFKBIA, SMCHD1, TNFSF13B, LAIR2, PAG1, HLA-DPB1, CCL4, HSPD1, KLRF1, DHRS3, GZMK, FOXP3, HSPA1B, RORA, OAS1, ODF2L, PPM1K, TIGIT, RNASET2, ITGB1, IL6ST, FAM107B, DDIT4, NAMPT, CITED2, CMPK2, EFHD2, BIRC3, FGFBP2, SH2D1A, NR3C1, CORO1B, CCDC50, LIMS1, NMB, CD4, PLSCR1, NCOR2, GAPDH, CD3D, PPP1R15A, CD160, OASL, CD8A, HLA-DQA1, RIGI, JAML, ERN1, HELZ2, CD63, UCP2, KRT81, SOCS3, FABP5, XAF1, VIM, TNFSF10, CLDND1, ITM2A, APMAP, SMAP2, SPOCK2, KRT86, CD5, LGALS3, C1orf21, TMSB10, TOX2, DNPH1, FYB1, BBLN, S100A11, COTL1, AKAP5, CCND2, PPP1CC, DUSP2, THADA, MAGEH1, IL2RB, IFIT1, MAPK1, TNFRSF1B, ITM2C, KLF2, TBC1D4, NT5C3A, LAG3, PHLDA1, XCL2, STING1, FLNA, FCER1G, CD82, PLEK, TCF7, ZFP36, LY6E, RTKN2, CD6, SHFL, MAF, ABHD17A, HSP90AA1, XRN1, AREG, CCL4L2, LYST, UGP2, HLA-DPA1, INTS6, GLRX, HIF1A, DUSP1, TPT1, EIF2AK2, TXK, IFI44, APOBEC3C, HLA-DRA, SOCS1, GBP1, CD9, GPX1

Column: 13045_2025_1716_MOESM22_ESM.xlsx-myeloid_function_genesets-TAM
Genes (10): C1QA, MITF, ID3, TREM2, RUNX2, SLC40A1, APOE, C1QB, GPNMB, MAF

Column: 13045_2025_1716_MOESM22_ESM.xlsx-myeloid_function_genesets-MDSC
Genes (8): NR4A1, S100A12, S100A8, VCAN, BCL3, S100A9, TCF25, FCN1

Column: 13045_2025_1716_MOESM22_ESM.xlsx-myeloid_function_genesets-angiogenesis
Genes (25): ITGAV, HEY1, EZH2, FGF18, PDGFA, PTK2, JAG2, CD44, NOTCH1, FGFR1, CXCR4, JAG1, E2F3, SPP1, FYN, STC1, TYMP, CCND2, TNFAIP6, CCNE1, VAV2, VEGFA, VCAN, EDN1, MMP9

Column: 13045_2025_1716_MOESM22_ESM.xlsx-myeloid_function_genesets-M1
Genes (14): CCL5, CXCL11, TNF, CXCL10, IRF1, KYNU, CD86, CXCL9, IDO1, CCR7, IL6, CD40, IL1A, IL1B

Column: 13045_2025_1716_MOESM22_ESM.xlsx-myeloid_function_genesets-M2
Genes (34): CCL17, CCL13, CD276, MMP14, CCL20, IL4R, TGFB2, FN1, TGFB3, CTSC, VTCN1, CTSD, IRF4, MMP9, TNFSF12, MSR1, CCL24, EGF, CCL4, CTSA, VEGFC, CTSB, VEGFD, CCL22, TGFB1, CCL18, VEGFB, MMP19, LYVE1, FASLG, WNT7B, TNFSF8, CLEC7A, VEGFA

Column: 13045_2025_1716_MOESM22_ESM.xlsx-CD4_function_genesets-Navie
Genes (12): ACTN1, BTG2, LEF1, BTG1, IL7R, KLF3, SELL, TOB1, FOXP1, KLF2, TCF7, CCR7

Column: 13045_2025_1716_MOESM22_ESM.xlsx-CD4_function_genesets-Activation_Effector_function
Genes (31): PRDM1, JUND, NKG7, STAT1, ZEB2, STAT3, KLRB1, CD300A, TBX21, NR4A1, FOS, KLRD1, FGFBP2, RUNX3, FAS, CD69, ID3, ID2, HOPX, EOMES, CD38, JUN, CX3CR1, JUNB, CD44, AHR, FOSB, NR4A2, BATF, FOSL2, KLRG1

Column: 13045_2025_1716_MOESM22_ESM.xlsx-CD4_function_genesets-Exhaustion
Genes (10): TIGIT, BTLA, TOX, ENTPD1, PDCD1, VSIR, HAVCR2, LAG3, LAYN, CTLA4

Column: 13045_2025_1716_MOESM22_ESM.xlsx-CD4_function_genesets-TCR_signaling
Genes (56): PTPN22, RELB, PTPN13, FOSB, CAST, CALM2, PTPN6, NR4A2, NFKB2, IRF1, BATF, MAP2K3, NFKBIZ, FOS, PTPN7, ZAP70, NR4A1, SH2D1A, PTPN2, PTPN4, PTPRC, FYN, S100A11, CALM1, PTPRCAP, CD3E, NFATC2, JUNB, JUN, CSK, LAT, LCK, S100A6, FOSL2, S100A4, DUSP1, NFATC1, DOK2, MAP4K1, REL, S100A10, SH2D2A, CD3G, JUND, CD4, PTPN11, DUSP2, MAP3K4, DUSP16, CD247, PLEK, NFKBIA, CALM3, CD3D, MAP3K8, DUSP4

Column: 13045_2025_1716_MOESM22_ESM.xlsx-CD4_function_genesets-Cytotoxicity
Genes (19): CTSW, GZMK, CTSH, SERPINB9, CTSB, CST7, CTSD, CAPN2, GZMB, IFNG, GZMA, GZMM, CTSC, GNLY, CTSA, GZMH, PLEK, TNF, PRF1

Column: 13045_2025_1716_MOESM22_ESM.xlsx-CD4_function_genesets-Cytokine_Cytokine_receptor
Genes (23): CD70, IL26, IL17F, CSF1, IL2RG, ADAM12, IL2RA, IL6R, TGFBR3, IL21R, IL17A, TGFBR2, IL1R2, IL21, IL32, TGFB1, ADAM8, CSF2, IL1R1, IL2RB, IL10RA, IL12RB2, ADAM19

Column: 13045_2025_1716_MOESM22_ESM.xlsx-CD4_function_genesets-Chemokine_Chemokine_receptor
Genes (16): CCL20, CXCR5, CCR7, CXCR3, CCL5, CXCL13, CCL3, XCL1, CCR8, CCR5, CCR6, CXCR4, CCR4, CCL4, CXCL8, CXCR6

Column: 13045_2025_1716_MOESM22_ESM.xlsx-CD4_function_genesets-Stress_response
Genes (376): PIK3C3, GABARAPL1, PRKAG3, HSPA1B, BECN1, DNAJC7, NOX4, EP400, CDKN2A, PSMB9, CAT, CDK2, RRAGD, NUP214, RHEB, E2F3, NUP133, NUP88, CCAR2, PRDX5, AAAS, EGLN1, NUP58, PRKAB2, BAG3, TNRC6C, PTGES3, NUP160, MAP4K4, PRKAB1, TP53, CUL2, PSMB7, ANAPC5, PSMB2, LAMTOR4, MAP1LC3A, ETS2, PSMC5, UBE2C, P4HB, DYNLL1, WIPI2, ATG7, UBE2D2, HDAC6, TXNRD1, GSK3B, DNAJC2, CBX6, ATG5, PHC2, LAMTOR2, ULK1, RBX1, FOS, SCMH1, NUP98, GPX3, MAPKAPK5, EGLN2, HSPA6, MAPK7, GABARAP, HSPA9, BAG1, MAPK14, PHC1, PSMD1, HSBP1, MAP2K7, PSMD9, PSMF1, MAPKAPK2, PSMB4, LIMD1, CHMP2B, CAMK2G, SEH1L, UBB, RPS27A, ANAPC1, PSMB3, JUN, PSMD11, RPTOR, TXN, HIRA, PSMD3, MINK1, RPA1, CDC16, RBBP4, NUP155, MAP2K6, MAPK1, PRKAA1, RBBP7, PRKAA2, DNAJB6, HSPA14, NUP35, PSMD12, LAMTOR5, HSPA13, AMBRA1, MAPK9, HSPA1A, RING1, CEBPB, CREBBP, PHC3, CCNE1, PSMB10, EP300, CYBA, DNAJB1, KAT5, PSMB1, PSMD8, GPX6, MAP2K3, YWHAE, AKT1S1, ERO1A, AJUBA, CYCS, SOD3, NUP85, CBX2, TERF1, CHMP4C, HSPH1, TXNRD2, PSMA3, NUP43, CHMP3, PSME4, IFNB1, ATG9A, WDR45, PSMD7, NUP188, NUP50, NOX5, BAG5, ATG101, RPS6KA1, ARNT, PSMD4, ETS1, ATG3, MOV10, CDC23, PSMD2, CDKN1A, CXCL8, NUP62, PSMB5, SP1, PSME3, FZR1, HMGA2, PRKAG2, CBX4, UBA52, CCNE2, HSF1, PSMC4, CDK4, CCS, POM121, GSR, ST13, CDKN2B, PSMB6, ANAPC7, HSPA8, PSMB8, HIF3A, ATG4A, ATG14, ANAPC11, TFDP2, RPS19BP1, RRAGA, PSMA8, VEGFA, MRE11, CYBB, UBE2E1, PIK3R4, EPAS1, CITED2, CCNA2, ATG4C, ACD, NCF1, MAP1LC3B, MTMR3, AGO1, SIRT1, ATG4B, PSMD6, ELOB, ATP7A, LMNB1, HIF1AN, RNF2, ELOC, CHMP6, PSMD13, WIPI1, MDM4, UBE2D3, PSMA7, NCF4, NUP37, PSMA1, HIKESHI, RAE1, E2F2, PSMC3, MDM2, NUP153, PSMC6, MAP1LC3C, EED, POM121C, PSME2, HSP90AA1, CAMK2B, CDC27, HSPA2, MAP2K4, PSMA6, MAP3K5, TERF2, EPO, RPA3, ASF1A, SUZ12, PSMD10, HIGD1A, CABIN1, RRAGC, MAPK8, CDKN2C, MTOR, AGO4, NUP93, PSMD14, RRAGB, FKBP4, NFKB1, UVRAG, IL6, KDM6B, TNRC6B, VHL, SEM1, GPX7, ATR, ATG12, ANAPC15, UBN1, PSMC2, NUDT2, BAG2, GABARAPL2, CHMP4B, PSMA2, ATG16L1, PSMC1, EHMT1, E2F1, TPR, HMGA1, WDR45B, ID1, CAMK2A, ANAPC2, RB1, TSC1, CDK6, HSPA4, PSMD5, ERF, EZH2, HSPA12B, PSMB11, IGFBP7, PRDX2, NUP210, RPS6KA3, PSMA4, GPX2, ATG10, CA9, CHMP4A, MAPK10, MTMR14, UBC, CDC26, PRDX3, HSPA12A, VCP, PSME1, UBE2D1, DYNLL2, CAMK2D, TNIK, GPX5, TINF2, SOD1, MLST8, ATM, NUP205, LAMTOR1, TFDP1, CHMP7, LAMTOR3, AGO3, PRDX1, ATG4D, RPS6KA2, BAG4, RANBP2, STAT3, MAPK11, NCF2, IL1A, HSPA4L, TNRC6A, GPX8, BMI1, CCNA1, MAPK3, WTIP, HSP90AB1, PRDX6, RB1CC1, AQP8, EHMT2, ANAPC10, ATOX1, PRKAG1, GSTP1, HSPA1L, RELA, TSC2, PSMA5, CBX8, NDC1, NUP54, HIF1A, RAD50, ATG9B, NBN, ATG13, RPA2, EEF1A1, POT1, GPX1, EGLN3, NUP107, SOD2, ANAPC4, CDKN1B, MAPKAPK3, ANAPC16, CHMP2A, CDKN2D, HSPA5, TERF2IP, TXN2

Column: 13045_2025_1716_MOESM22_ESM.xlsx-CD4_function_genesets-Adhesion
Genes (12): ITGB1, ITGA6, ICAM2, ITGB2, SELL, SELPLG, ITGA4, S1PR1, ITGAE, ITGAM, ITGB7, ITGAL

Column: 13045_2025_1716_MOESM22_ESM.xlsx-CD4_function_genesets-IFN_response
Genes (29): GBP4, TRIM22, OAS1, STAT1, APOL6, GBP5, OAS2, OASL, IFITM3, IFI16, IFNAR2, MX1, ISG15, GBP1, IFI6, BST2, PARP9, IFNGR1, IRF1, GBP2, IFI35, ISG20, SOCS1, IFI44L, SOCS3, IFITM1, PARP8, IFITM2, STAT3

Column: 13045_2025_1716_MOESM22_ESM.xlsx-CD4_function_genesets-Treg_signature
Genes (14): IL2RA, CTLA4, IKZF4, LAG3, IKZF2, TGFB1, ICOS, ENTPD1, HAVCR2, CCR4, IL10RA, FOXP3, TIGIT, PDCD1

Column: 13045_2025_1716_MOESM22_ESM.xlsx-CD4_function_genesets-Costimulatory_molecules
Genes (14): TNFRSF18, SLAMF1, TNFRSF9, TNFRSF1B, CD48, ICOS, CD2, CD44, CD28, CD27, TNFRSF25, TNFRSF4, CD84, CD40LG

Column: 13045_2025_1716_MOESM22_ESM.xlsx-CD4_function_genesets-OXPHOS
Genes (56): ATP5MC3, ATP5F1E, SURF4, ATP1B1, ATP5MG, NDUFA6, UQCR11, MT-CYB, ATP5F1D, ATP6V0C, ATP6V0B, MT-CO1, MT-CO3, ATP5MC2, UQCRHL, ATP5MC1, MT-ND4, ATP1B3, MTCH1, ATP5PB, COX5A, NDUFC1, ATP5F1A, ATP5PD, ATP2B1, MT-ND2, MT-ND1, COX6C, NDUFB2, ISCU, MT-ATP8, ATP5MK, NDUFA13, ATP5F1B, ATP5ME, ATP5MJ, ATP5MF, ATP5F1C, ATP5PF, MT-ND5, COX8A, COX16, MT-ND4L, COX6A1, COX17, MT-ATP6, MT-ND3, NDUFV2, ATP5IF1, MT-CO2, ATP2B4, CYCS, UQCR10, UQCRC2, UQCRB, ATP5PO

Column: 13045_2025_1716_MOESM22_ESM.xlsx-CD4_function_genesets-Glycolysis
Genes (17): ENO1, UGP2, LDHA, SLC16A1, ALDOA, PKM, LDHB, GAPDH, PGK1, PGAM1, GYG1, UBB, TPI1, UBC, GPI, PFKFB3, SLC2A3

Column: 13045_2025_1716_MOESM22_ESM.xlsx-CD4_function_genesets-Lipid_metabolism
Genes (63): INPP4B, NUDT7, ACADVL, NCOA3, SARDH, HPGD, PLAAT3, LPCAT1, CDIPT, SGMS1, KDSR, GPX1, ELOVL5, SH3KBP1, APOBEC3C, INPP5D, P4HB, MFSD2A, AHR, GPX4, STARD7, SC5D, NDUFAB1, CLTA, APOBEC3G, B4GALT1, PPP1CB, B3GALT2, INPP5F, PTGES3, HDLBP, PPP1CA, CERK, ACOT9, ARF1, IDI1, LDLRAP1, CPNE7, APOBEC3H, ABHD3, FURIN, APOL6, ARF5, ALOX5AP, ELOVL1, IDH2, NPC2, NEU1, AP2S1, CAV1, GDE1, SAR1B, EPHX2, INSIG1, DBI, TNFAIP8, SREBF2, PLIN2, AP2M1, PPP1CC, BMAL1, GK, FABP5

Column: 13045_2025_1716_MOESM22_ESM.xlsx-CD4_function_genesets-Pro-apoptosis
Genes (6): BAG3, BCL2L11, CASP4, BAX, CASP1, CYCS

Column: 13045_2025_1716_MOESM22_ESM.xlsx-CD4_function_genesets-Anti-apoptosis
Genes (6): BCL2, BIN2, BIRC3, BIN1, MCL1, BCL2L1

Column: 13045_2025_1716_MOESM22_ESM.xlsx-CD8_function_genesets-Naïve
Genes (10): ACTN1, TCF7, IL7R, FOXO1, KLF2, LEF1, SELL, CCR7, FOXP1, KLF3

Column: 13045_2025_1716_MOESM22_ESM.xlsx-CD8_function_genesets-Activation_Effector_function
Genes (40): ID3, FCGR3A, STAT4, KLRG1, FOSB, STAT2, KLRF1, FGFBP2, STAT6, PRDM1, STAT5A, NR4A2, FASLG, CD38, KLRK1, EOMES, TBX21, JUN, KLRD1, CX3CR1, BATF, JUNB, PBX3, RUNX3, ZNF683, CD44, FAS, NR4A1, FOS, STAT1, NKG7, HOPX, JUND, KLRB1, ZEB2, NR4A3, ID2, IRF4, CD69, CD300A

Column: 13045_2025_1716_MOESM22_ESM.xlsx-CD8_function_genesets-Exhaustion
Genes (14): CD244, CTLA4, TIGIT, CD160, VSIR, LILRB1, LAYN, HAVCR2, ENTPD1, BTLA, LAIR1, PDCD1, TOX, LAG3

Column: 13045_2025_1716_MOESM22_ESM.xlsx-CD8_function_genesets-TCR_Signaling
Genes (56): S100A10, FYN, PTPN22, PTPRC, FOS, PTPN6, PTPN7, CALM3, BATF, S100A11, DUSP4, FOSB, PLEK, NFATC3, CD247, CALM1, NR4A1, CALM2, PTPRCAP, PAG1, JUNB, DUSP1, S100A13, S100A6, DUSP2, CSK, PPP3CC, PTPN11, PTPN4, S100A4, CAST, ZAP70, FOSL2, NR4A3, DUSP5, NFATC4, DUSP10, SH2D2A, JUN, NR4A2, LAT, NFATC2, PTPN2, JUND, LCK, PPP3CA, IRF4, PLCG1, CD3D, DOK2, DOK1, CD3E, NFATC1, CD3G, FOSL1, PLCG2

Column: 13045_2025_1716_MOESM22_ESM.xlsx-CD8_function_genesets-Cytotoxicity
Genes (22): SERPINB6, IFNG, CST7, CSTB, GNLY, CTSW, GZMK, GZMB, LAMP1, SERPINB9, CST3, TNF, CTSD, GZMH, LAMP3, CAPN2, PRF1, CTSC, SERPINB1, CTSA, CTSB, GZMA

Column: 13045_2025_1716_MOESM22_ESM.xlsx-CD8_function_genesets-Cytokine_Cytokine_receptor
Genes (14): IL10RA, IL16, IL21R, IL18RAP, IL17RA, ADAM10, IL32, IL2RB, CD70, IL2RG, CSF1, IL9R, ADAM8, METRNL

Column: 13045_2025_1716_MOESM22_ESM.xlsx-CD8_function_genesets-Chemokine_Chemokine_receptor
Genes (16): CXCR4, CCL4, CXCL8, CXCR6, CCL4L2, CCR4, CCR7, XCL2, CXCL13, CCL3, XCL1, CCR5, CXCR3, CCL4L1, CCL5, CXCR5

Column: 13045_2025_1716_MOESM22_ESM.xlsx-CD8_function_genesets-Senescence
Genes (5): SESN2, IFNA1, TAB1, IFNAR1, KLRK1

Column: 13045_2025_1716_MOESM22_ESM.xlsx-CD8_function_genesets-Anergy
Genes (13): CBLB, RNF128, EGR3, NT5E, LAG3, IZUMO1R, NR4A1, EGR2, NFATC2, TOB1, ITCH, NRP1, DGKA

Column: 13045_2025_1716_MOESM22_ESM.xlsx-CD8_function_genesets-NFKB_Signaling
Genes (11): CHUK, NFKBIB, NFKBIZ, RELB, IKBKB, RELA, NFKBIA, REL, NFKB2, IKBKG, NFKB1

Column: 13045_2025_1716_MOESM22_ESM.xlsx-CD8_function_genesets-Stress_response
Genes (163): CABIN1, PSMA4, RANBP2, VHL, UBE2D1, TNRC6A, PSMB8, UBE2D3, CHMP2A, DNAJB1, PSMC6, HSP90AB1, PSMB10, HSPA5, CAMK2G, CHMP7, UBB, MAPKAPK3, CEBPB, PRDX2, PRDX6, MDM4, CHMP2B, DNAJC2, PRDX1, PSMD9, PSMC5, PSME1, JUN, SOD1, HSPA4, GABARAPL1, PSMA3, PSMD6, GSTP1, TFDP2, PSMB6, TXN, PSMD12, CCAR2, CDKN2D, PSME2, PSMD3, UBC, TNRC6B, LAMTOR4, HSPH1, TERF1, ANAPC5, PSMA1, HSPA6, CCS, HSPA1B, UBE2D2, HSPA1A, CREBBP, TNRC6C, LAMTOR2, MAP2K3, PSMD8, HSPA8, PSMA6, RBX1, HMGA1, NUP210, NFKB1, RPS19BP1, FKBP4, RHEB, CITED2, CAT, CYBA, DYNLL2, MINK1, TINF2, ST13, PSMB3, VCP, YWHAE, HSF1, PSMB9, PSMB1, RBBP4, GPX1, CYCS, EEF1A1, ETS1, ATOX1, WIPI2, LAMTOR5, GABARAP, ATR, FOS, EHMT1, CDKN1A, RELA, PTGES3, DYNLL1, MAPK1, ATG12, ANAPC16, UVRAG, CXCL8, ATG3, BAG3, ANAPC11, CDKN2C, HIF1A, NCF1, PRDX3, UBA52, ATG14, CHMP4A, RPS27A, WDR45, PSMF1, MTMR14, GSK3B, PSMA7, PSMA5, LAMTOR1, CDK4, ELOC, RPS6KA1, EHMT2, PSMB2, P4HB, RPA2, HIKESHI, TPR, TERF2IP, KDM6B, HSBP1, TNIK, PSMC4, SEM1, TXN2, RB1CC1, MAP1LC3B, PSMD2, PSMC3, GABARAPL2, ATM, PSMA2, ELOB, ATG5, PRDX5, PSMD13, HSP90AA1, PSMC1, ATG4D, CHMP3, CDC26, STAT3, BAG5, BAG1, RPA3, RPS6KA3, PSMD7, EED, PSMD14, DNAJB6, CDK6

Column: 13045_2025_1716_MOESM22_ESM.xlsx-CD8_function_genesets-MAPK_Signaling
Genes (20): MAPK10, MAP2K3, MAP3K8, MAP3K7, MAPK11, MAPK13, MAP3K5, MAPK1IP1L, MAPK14, MAPK3, MAP4K5, MAP4K1, MAP2K1, MAPK8, MAPK9, MAPKAPK3, MAPK1, MAP3K4, MAP2K7, MAP2K2

Column: 13045_2025_1716_MOESM22_ESM.xlsx-CD8_function_genesets-Adhesion
Genes (14): ITGAL, ITGA4, ITGAM, ITGB7, ITGB1, SELL, ITGA1, SELPLG, ITGAE, ICAM2, ITGB2, ICAM3, S1PR1, VCAM1

Column: 13045_2025_1716_MOESM22_ESM.xlsx-CD8_function_genesets-IFN_Response
Genes (50): JAK1, SOCS3, JAK2, GBP4, DDX60L, TRIM22, IFI6, GBP3, BST2, IFI44, CMPK2, GBP2, TRIM14, MX1, STAT2, IFNGR1, ISG15, APOL1, RIGI, APOL6, OAS3, IFIT3, IFIH1, IRF9, PARP10, IFITM1, GBP1, OAS2, STAT1, PARP14, IFIT5, IRF7, DDX60, IFIT1, IFI35, PARP12, IFI44L, IRF1, SOCS1, IFITM3, TRIM21, APOL2, IFIT2, IRF4, IFITM2, IRF8, IFI30, OAS1, GBP5, ISG20

Column: 13045_2025_1716_MOESM22_ESM.xlsx-CD8_function_genesets-Oxidative_phosphorylation
Genes (104): NDUFA11, NDUFA5, NDUFS5, COX7B, MT-CO2, NDUFA10, COX16, NDUFB4, COX6A1, ATP5F1C, SDHA, SDHB, UQCRQ, NDUFS8, ATP6V1G1, NDUFB9, MT-ND1, COX6C, COX5B, MT-ND4, SURF4, ATP5MJ, SURF1, UQCRC1, NDUFB2, ATP5PO, NDUFV1, MT-CO3, ATP6V0B, ATP2B1, NDUFS6, NDUFAF4, NDUFS7, ATP5PD, NDUFA3, COX5A, ATP5F1E, COX8A, ATP2B4, NDUFA6, ATP8B2, ATP5IF1, MT-ND6, NDUFS3, ATP5MK, ATP5ME, ATP8B4, NDUFS2, NDUFB7, NDUFA2, COX7C, ATP5MC3, MT-CYB, MT-ND3, UQCRFS1, ATP6V0E2, UQCRC2, COXFA4, COX4I1, ATP1B3, ATP5MG, NDUFC2, MT-ND5, NDUFB10, ATP6AP2, ATP6V0E1, MT-ATP6, CYC1, NDUFB6, ATP5F1D, NDUFV2, NDUFAF3, COX6B1, COX17, NDUFB11, NDUFAB1, ATP6AP1, ATP5MC1, ATP5PF, ATP5F1A, MT-ND4L, ATP5MF, NDUFC1, NDUFAF8, NDUFB8, MT-ATP8, UQCRB, ATP6V0C, NDUFA12, ATP5PB, TCIRG1, ATP6V1F, ATP6V1D, MT-ND2, UQCRH, ATP6V0D1, ATP5F1B, ATP5MC2, COX7A2, NDUFA13, NDUFB3, NDUFA1, MT-CO1, ATP2A3

Column: 13045_2025_1716_MOESM22_ESM.xlsx-CD8_function_genesets-Glycolysis
Genes (18): PFKFB3, SLC2A3, LDHB, IDH2, PKM, PGAM1, MDH2, SLC2A8, LDHA, GYG1, GAPDH, ALDOA, MDH1, TPI1, GPI, ENO1, ADH5, PGK1

Column: 13045_2025_1716_MOESM22_ESM.xlsx-CD8_function_genesets-Fatty_acid_metabolism
Genes (14): DECR1, SLC27A2, ACADVL, ECH1, ECHS1, ALDH16A1, SCP2, HSD17B10, ACADM, ACAA1, HADHA, ACSL5, PEX16, ALDH9A1

Column: 13045_2025_1716_MOESM22_ESM.xlsx-CD8_function_genesets-Pro-apoptosis
Genes (14): BAX, BAG3, BCL2L11, GADD45B, CASP3, BID, BCL2L1, BAG4, BIRC3, BAK1, CASP8, BIN2, BIN1, BCL11B
